Gene lists read by software from the paper's tables and supplementary files (Rummagene). Names were converted to human gene symbols, whatever the organism studied; row order is not kept.

Genes (14): WTAP HNRNPA2B1 CBLL1 METTL14 YTHDC2 RBM15 EIF3A ALKBH5 ZCCHC4 YTHDC1 METTL16 VIRMA ZC3H13 METTL5
Column: antioxidants-11-01521.nxml--Types
Caption: proteins encoded by writing genes (writers), erasing genes (erasers) and reading genes (readers) [80] (**Table 1**)  M6A related genes and their basic functionsm6AwritersMETTL14WTAPMETTL16RBM15VIRMAZC3H13METTL5ZCCHC4HAKAIm6AerasersALKBH5m6AreadersYTHDC1YTHDC2HNRNPA2B1HNRNPC/hn-RNPGEIF3IGF2BP1/2/3

Paper: PMC9405408
